Paper: PMC12394609
Source: Rummagene, which extracts columns of genes from supplementary tables. Genes are given as human symbols even where the study used another organism, and not in the table's order.

Column: 41598_2025_16885_MOESM2_ESM.xlsx-DAPs_LA_AF_vs_Control_Horse-Protein_name
Genes (312): VCAN, C1QBP, LMAN1, COX4I1, TRIM55, MYO1C, SPCS2, USP11, LRPAP1, CNBP, PHOSPHO1, SEPTIN8, TRPV6, NME1, HSPB6, SAR1B, MT-ND1, CISD2, TPPP3, NDUFA7, TPM2, RPS11, MYH6, LUM, PYGB, LAMA2, HSPB1, NEBL, OAT, PSMD1, AKR1C3, SARDH, SDHAF2, MT-ATP6, C11orf68, SAR1A, STARD10, KARS1, PSMD14, CDIPT, CSNK2A2, BPNT1, PPP1R1A, SDHC, LGALS1, PTPN11, NDUFS5, PFN2, ZNF473, TRMO, SETD7, SLC25A46, SMIM20, FECH, UBE3A, NT5DC1, ARIH1, EPB41L3, HSD17B8, DNAJB4, MYPN, EPHX2, RTRAF, CHMP5, PAOX, RDX, GPX4, SARNP, SLC25A3, QARS1, NDUFB9, CD34, DKK3, UAP1L1, TBCA, CD44, MYL7, EIF4B, FBLN1, NDUFAB1, NMRAL1, EEF1G, MXRA5, GRIPAP1, MAPKAPK3, MFAP5, MCEE, PPIA, MAPT, ATP6V1B2, CDH13, TPP2, BAG6, ALDH9A1, PDLIM3, KLHL41, RAB3GAP2, S100A12, ATAD1, PHKA1, PSMD6, NME2, FBLN5, XPNPEP3, PGM5, VCP, THEM4, GSTM3, RARS1, CCS, ANK1, DYNLL2, PSMD3, ECPAS, UBAC1, FN3KRP, PPP2CB, NENF, APPL1, PLXDC2, NIBAN1, PRCP, NDUFA9, MRPS11, RPS10, MCFD2, GSS, OGFR, GLB1, YBX3, LIPT2, SDHD, ASL, PSME4, PGM2L1, DYNC1I2, RNH1, ANP32A, DUT, UCHL3, MT-CO1, RDH13, GALT, UQCC1, BLMH, SERF2, USP15, SYNCRIP, TMEM126A, PSMD9, MFGE8, UGDH, ACAA1, ALDOC, GDA, PPAT, PCNT, GLA, ATP1A2, TNNI3, BCAM, TTN, CCDC25, CYC1, AFP, NARS1, CMYA5, NME3, ECSIT, PPP1R12C, DBI, PRELP, D2HGDH, PSMD13, SRI, SMPX, DYNLT1, CTBP1, FUOM, EIF2S1, GFPT2, GMPPB, MRPS7, ARL3, PRSS53, ATP2B4, DSTN, ACTR1B, RPL23, CIRBP, TRMT5, FUS, USP4, DDX1, MT-ND5, PREP, CALD1, PSMA3, EPS15L1, LSM14A, MT-CO2, SLC9B2, MAP3K20, SELENBP1, MYL6, LSM4, UBQLN1, MT-ND4, RNASE4, SH3BGRL3, TARS1, GMPPA, SDC2, MGST3, CPQ, RPS25, PDGFRB, PRKAG1, BDH1, LARS1, PARS2, ENO2, TECPR1, XIRP1, NES, PGGT1B, MYH7, EFEMP1, MYOM1, NAP1L1, SEC13, EEF1A1, HNRNPA0, CST3, BOLA3, LNPEP, HSPA4, ASRGL1, PPP1R14C, PFKP, HMOX2, CLTC, HSD17B4, DCTN1, ENPP1, S100A10, ERP44, NDUFA11, TBCE, SORBS2, MET, POSTN, MTX1, PPIL1, CORO6, DDO, GLOD4, PSMC5, FABP4, PSMD11, COMTD1, PREPL, PTGR1, COA1, GART, ECHDC1, SELENOO, GYS1, RPL26, PLOD3, PTGES3L, HSPBP1, MMACHC, AP2M1, OSBPL9, GBE1, SLC25A11, TPM1, UBAP2L, TNNT2, PMPCB, OPA1, PDIA6, QDPR, NUDT5, PHKB, MTCH2, COX7A2, UQCRFS1, ASPN, SARS1, HSPG2, DNAJA2, PRMT1, TGM2, DCXR, CAPZB, DYNLL1, BICD2, PRDX4, TPT1, RAB21, NDUFC1, RAB1A, RABEP1, CARS2, PSMD8, MTX2, ANXA3, TNNC1, GARIN5B, COX5A

Column: 41598_2025_16885_MOESM2_ESM.xlsx-DAPs_RA_AF_vs_Control_Horse-Protein_name
Genes (256): EPN2, MOCS1, AMACR, PPP1R14C, TPP2, MXRA5, GMPPA, AFP, SH3BGR, OGFR, ACTR3B, CRYAB, ALB, ADIPOQ, PFDN1, PGM2L1, DDB1, TGM2, CYB5B, LANCL1, ANP32A, POFUT2, RAB1A, YWHAG, ALDOA, ITGA7, ME1, RCSD1, HNRNPA0, APEH, NUDT5, BPNT1, U2AF2, ACOT13, ASPSCR1, CFD, ADISSP, PSME4, GDA, MYOM1, SCO1, EPB41L3, PRELP, CD44, NES, TTN, TAF15, TXN2, ACAD8, PKM, FCSK, SPINK5, UGDH, SLC25A10, CYB5R3, MYH6, MFAP5, KRT73, YARS1, NT5E, YBX1, TKFC, RRAS, TRA2A, CEP104, PPP6C, ALCAM, MTRF1L, TRPV6, ATP2B4, SCARB2, XIRP1, PTPRM, LNPEP, SDSL, LSM14A, CKMT2, NID2, ACADS, GBE1, ATAD1, LDHA, HMGCL, LMCD1, COL4A1, SPRYD4, MRPL43, SPARCL1, PRSS53, NUDT16, TUFM, PHOSPHO1, COMTD1, BORCS7, SERPINA6, DECR1, CD34, NT5DC1, FKBP2, GMPS, IVD, FABP5, HTRA2, HSD17B4, KHSRP, ATIC, MTCP1, LDHB, NIBAN1, LRPAP1, NHLRC2, LMNB1, CAV1, GNAS, D2HGDH, GPT2, MAPK15, CARS2, LTBP4, ATP1A2, RBP2, TNNC1, PPP3R1, GNB4, HNRNPA1, PYGB, SPON1, HDGFL2, ARFGAP1, ATP5F1E, NSFL1C, EDNRA, WDR1, NME1, GGPS1, OXSM, TPPP, CALR, HSPA4, NAGK, PRDX2, EIF5A, HSDL2, ASL, HSPB1, EIPR1, FARSB, ALDOC, SELENBP1, B2M, DMAC2L, PDGFRB, MCFD2, RAB5C, TRMO, FECH, ALDH9A1, GDI2, MCRIP1, GBA1, MYLK3, MYOM2, SERPINF2, CD93, FABP4, MYOM3, VCAN, COX7A2, FBN1, YWHAQ, COX14, ACLY, CYP2U1, CAV2, ALDH6A1, CAVIN2, MAT2B, CALU, ARSA, IMPACT, SNRPC, TOMM40, ANXA4, DHRS11, HSD17B8, TXNRD2, RAB3GAP2, TFG, PREPL, RAB11A, ACTR2, GPX4, KCTD12, HRC, ITGA5, PPIF, MYDGF, ASRGL1, UBAC1, DBI, GYS1, NUDT13, SUB1, PDLIM5, NME2, GMDS, LRP1, BLTP3A, AKR1C3, PLOD3, MRPL30, CDH13, CBR4, ENPP1, COL14A1, MFGE8, PPP1R1A, WARS2, MT-CO1, MAPT, TMA7, DPYSL3, DHRS4, PSMD9, TAGLN, BLMH, TRIM47, PYCARD, DYNLL1, YBX3, NEBL, GMPPB, TNNI3, ABI3BP, HDHD2, GANAB, HSD17B12, PSME2, NUDT3, PREP, TARS1, TPPP3, ACAT1, BTD, ACSS3, DIABLO, MTPN, ITGA1, EMILIN1, HMGN2, SYNCRIP, EFEMP1, TRIM65, B3GLCT, PFKP, SMPDL3B

Column: 41598_2025_16885_MOESM2_ESM.xlsx-DAPs_LVFW_AF_vs_Control_Horse-Protein_name
Genes (280): DNM1L, GSS, HSPG2, NDUFAF5, MARK1, CLYBL, LRPAP1, PALM2AKAP2, AGO2, VLDLR, TTLL12, DYNLL1, PDE12, DDB1, PCNT, PPP1R14C, ARPC3, PDCD5, RPN2, PABPC1, S100A10, SH3BGRL, GLS2, GNS, MYLK, RPL7, WWC3, TXNDC5, LARS1, PARK7, EIF4A3, PDIA4, ANXA5, PSMB4, NENF, SYNRG, UBE3A, YWHAG, TLN2, SKIC8, MMUT, TRPV6, EXOSC4, ETFA, MESD, HCFC1, KCNH1, ACSS1, NME1, HMBS, ATP5F1C, ECM1, LAMB2, OLA1, TBCB, MYH9, CSDC2, PSMB3, LGALS3, CYP2U1, HDGFL2, DPH5, GANAB, PGM2L1, COL21A1, LMNA, GMPS, PSMB6, TBCE, HNRNPA3, TBCA, AASDHPPT, AIMP2, RAB5B, EIF4B, MRPL40, RPSA, RBM3, GOT1, PSMA6, SEC13, MDH1, PREP, DDO, GCSH, PRDX1, TANGO2, MRPL17, AHNAK, TAGLN2, LYRM1, CSTA, CMC1, LMAN1, TATDN1, NUDCD2, PPIL1, PFDN6, QDPR, PSME4, EXPH5, HOMER2, SLC9B2, PDLIM1, OSBPL9, HIBCH, SDHC, MSN, LSM2, CSNK2A2, COL15A1, ATP5F1D, RNASET2, YWHAZ, RBX1, RNF114, MAP4, ASRGL1, ALDH16A1, CPPED1, FKBP4, TAF15, RPLP2, INPP5A, CFAP47, OBSCN, CFI, ATIC, CS, SUB1, IVNS1ABP, ARL8B, ATP5F1E, PLIN4, GSTM3, CDV3, STRN3, PTPRM, NUDT5, FKBP3, BCAM, ATE1, PFN1, FN1, TIMM10B, CAPRIN1, CFL2, MRPL47, DYNLL2, TIMM9, QARS1, ABCE1, TH, ANXA4, ADISSP, BLVRA, NUCB1, WDR44, STIP1, GYG1, ELOC, PHKA1, TTL, GNB1, PDLIM5, ERAP1, SOD3, PALMD, MAT2A, CTTN, NAXD, LANCL1, CNBP, GLO1, TRMT61A, DBNL, PRDX3, MLIP, ZER1, CTNNB1, MOCS1, PPP1CC, ANXA3, GPX3, HMOX2, TIMCC, TPM4, PTGFRN, TXNL1, ELOB, CIRBP, MRPL15, ANXA6, TARS2, PRKAG1, GARIN5B, HIF1AN, LAMA4, ENO1, DHRS11, RANBP1, SYNPO2L, ACYP2, COA5, UPF1, DBI, PDXK, PCBD1, ACTR2, SUCLG2, ATRN, GMPPA, SERPINF1, ATP5IF1, UCHL1, MCEE, HSPA2, C1QBP, ANKRD2, MCFD2, WDR77, MTHFD1, PPP1R1A, TARS3, PSMD9, SUMF2, RBBP7, CIAO3, CLEC3B, TIPRL, TXN, HDGF, MT-CO1, MYOM3, TUBB, MRPL23, CKM, MLH3, ALDH9A1, PLCXD3, ENO3, NIPSNAP1, SH3KBP1, MYOM1, MAVS, EIF5A, MINPP1, EWSR1, BOLA1, ANXA1, APOH, TGFBI, RPL5, UBR1, ECHDC1, CHCHD2, TPI1, PRPS2, COA3, SUGT1, PPIA, RRM1, PKP2, LCMT1, PDIA3, ANP32A, PRMT1, CCDC124, EML1, PDAP1, MXRA5, DECR1, PIN1, ANXA2, USP4, FUS, MVD, SEPHS1, DLD, MRPS31
